Paper: PMC3699655
Source: Rummagene, which extracts columns of genes from supplementary tables. Genes are given as human symbols even where the study used another organism, and not in the table's order.

Column: pone.0067560.s001.docx-0-GENE
Caption: ARAP3, DAPK2, PRSS33, TNFSF14, IL1R1 and FCER2 (CD23ß) forward and reverse specific primers (see **Table S1**)  Primer sequences used for real-time PCR. (DOCX)  Click here for additional data file
Genes (9): ARAP3, CNR2, DAPK2, FFAR2, IL1R1, IL5RA, LTC4S, PRSS33, TNFSF14

Column: pone.0067560.s003.docx-0-gene_assignment
Caption: and Table S2. In both subjects, 22 transcripts were increased by more than 5-fold (**Table S3**)  22 Genes upregulated by more than 5 fold in both subjects in BAL cells 48 h after segmental allergen challenge. (DOCX)  Click here for additional data file
Genes (22): ACP3, ADAM8, ADORA3, ALOX15, ATP2A3, CAMK1, CCL13, CCL2, CCL22, CD1A, CD1B, CD1E, CD24, CD244, FFAR2, FFAR3, ICAM3, PADI2, PADI4, PIK3R6, RFLNB, SIGLEC8
